Paper: PMC11184876
Source: Rummagene, which extracts columns of genes from supplementary tables. Genes are given as human symbols even where the study used another organism, and not in the table's order.

Column: 12943_2024_2038_MOESM1_ESM.docx-0-Gene
Genes (5): AHNAK EPB41L5 QKI TRIM25 TXNIP
